Source: Rummagene, which extracts columns of genes from supplementary tables. Genes are given as human symbols even where the study used another organism, and not in the table's order.

Genes (6): C2 C3 C4A C5 C6 C7
Column: plants-10-00752.nxml--Cluster
Caption: 1 to 8 were 41, 55, 85, 22, 30, 83, 80, and 86, respectively (**Table 5**)  Genetic diversity parameters of eight populations from DAPCC1C2C3C4C5C6C7C8

Paper: PMC8068792
